Paper: PMC2955183
Gene lists read by software from the paper's tables and supplementary files (Rummagene). Names were converted to human gene symbols, whatever the organism studied; row order is not kept.

Column: nihms225625.nxml--Gene
Caption: from the ∼15% of the genome covered by the conditioned 2Mb loci; Supplementary Methods, **Table 1**  Secondary signals at associated loci after conditional analysisACANSOCS2PMLHMGA1GHSRPPIFNPR3SDR16C5HHIPLCORLGH regionNOGFBXW11EFEMP1DNM3GPR126IHHMICA
Genes (17): ACAN, ADGRG6, DNM3, EFEMP1, FBXW11, GHSR, HHIP, HMGA1, IHH, LCORL, MICA, NOG, NPR3, PML, PPIF, SDR16C5, SOCS2
